Paper: PMC6474637
Source: Rummagene, which extracts columns of genes from supplementary tables. Genes are given as human symbols even where the study used another organism, and not in the table's order.

Column: pbio.3000225.s007.xlsx-Fig_1a-b-Low_dose_and_high_dose_24h
Caption: All relevant data created for this manuscript are provided in the **S1 Data**  Raw data used to create figures presented throughout the manuscript.Each spread sheet contains data from one or more panels of a figure, annotated in its name. Given are the measurements from all biological replicates performed.(XLSX)  Click here for additional data file
Genes (825): AASS AATF ABCA1 ABCA13 ABHD12 ACER3 ACOT7 ACTB ACTG1 ACTN1 ACTR6 ADAMTS15 ADCK2 ADRM1 ADSS1 AGO4 AGRN AGTRAP AHDC1 AHNAK2 AHR AKAP12 AKAP13 ALYREF AMOTL2 ANKRD1 ANKRD13D ANKZF1 ANXA1 ANXA5 APBB1 APBB2 APOBEC3C APOL6 AREL1 ARFGAP1 ARHGAP12 ARHGAP23 ARHGEF28 ARHGEF3 ARHGEF37 ARL6IP1 ARLN ARPC5 ARRDC1 ARSJ ASAP1 ASB1 ASPM ATN1 ATOH8 ATP10D ATP13A2 ATP1A1 ATP5MC1 ATRX AURKAIP1 AXL B2M B3GALT5 BANF1 BASP1 BAZ1A BCAM BCAR1 BCAT1 BCL2L1 BCL2L11 BCLAF1 BDH2 BIRC2 BLCAP BMP4 BNC2 BOC BOK BRWD1 BTAF1 BTBD19 BTBD2 C11orf24 C12orf75 C1QTNF6 C1orf122 CAAP1 CACFD1 CACNA2D1 CAPRIN2 CARD19 CASKIN2 CAV1 CAVIN1 CBX4 CCDC14 CCDC57 CCDC71L CCDC9B CCN1 CCN2 CCNL1 CCSAP CD109 CD2AP CDAN1 CDK1 CDK2AP2 CDKN2B CDS2 CENPF CEP290 CEP57 CEP95 CFL1 CHD2 CHD4 CHD9 CHPF CHST11 CHST12 CHST14 CHST15 CISD1 CITED2 CLASP2 CLIC4 CLK1 CLMP CLSTN2 CLTB CNP CNTNAP3 COL12A1 COL13A1 COL1A1 COL4A1 COL5A2 COLGALT2 COPG1 COPRS COQ10B CPLANE1 CPNE7 CPT1C CRAT CRIP2 CRYL1 CRYZL1 CSF1 CSRNP2 CSRP1 CST3 CTBS CTPS1 CTSD CTSO CTXN1 CUEDC1 CWC22 CWC25 CYCS CYLD CYP1B1 CYP4V2 CYTH1 DAG1 DAPK3 DDAH1 DDIT4 DDIT4L DDX21 DDX39B DDX46 DDX5 DDX60L DENND2B DENND3 DENND6A DEPP1 DGCR2 DHRS3 DIAPH3 DKK1 DLC1 DMTF1 DMWD DMXL1 DNAJC2 DNAJC30 DNASE1L1 DOCK5 DPY19L3 DRG1 DST DTNA DTWD1 DUSP1 DUSP4 DYNC1H1 DZIP3 EDA2R EEA1 EEF2 EEIG1 EGR1 EHBP1L1 EIF2S2 EIF4EBP1 ELOB EMB EME2 EMP1 ENAH EPHB2 ERCC6 ERRFI1 ERV3-1 ETFDH EXT1 F3 FAM111A FAM114A1 FAM131B FAM171A2 FASN FASTKD4 FAT1 FAXDC2 FBN1 FBXL14 FBXL2 FBXL7 FBXW5 FCGRT FGF5 FHL2 FKBP1C FKRP FLI1 FLNA FLYWCH2 FMNL2 FN1 FNBP1L FNBP4 FNDC3A FOSL1 FOXC2 FRMD4A FRMD5 FSCN1 FSTL1 FTH1 FUBP1 FUCA1 FXR2 FZD1 FZD5 FZD8 FZR1 GAA GABBR1 GADD45B GALE GALNT10 GART GAS2L1 GAS6 GBA2 GCNT1 GEM GFPT1 GLIS1 GLMP GM2A GMPPB GNG12 GNG5 GOLGA3 GOLGA8B GOLGB1 GOPC GPAA1 GPAM GPCPD1 GPR162 GPR173 GPR176 GPRC5C GREM1 GRIN2A GRINA GRK5 GRSF1 GSTM2 H1-10 HACL2 HBEGF HDAC9 HDGFL3 HERC4 HHIP HINFP HK1 HMGN1 HMOX1 HNRNPA2B1 HNRNPA3 HNRNPAB HNRNPD HNRNPDL HNRNPH3 HNRNPU HPS3 HSBP1L1 HSD17B11 HSPA1A HSPD1 IARS1 ID1 ID3 IDH2 IER5L IFFO1 IFI16 IFI44L IFIT1 IFITM2 IFRD2 IFT80 IGF2R IGSF8 IKBKB IL17RC IL17RD IL1B IL1RAP IL4R IMP4 INHBA INPP4B INPP5A INSIG1 INTS1 INTU IQGAP3 IQSEC1 IRAK1 IRF1 IRS1 ITGA2 ITGA5 ITPKB ITPR1 JADE2 JAM2 JPT1 JUN JUNB KCNN4 KCTD6 KDM1B KHDC4 KHDRBS3 KIAA2013 KIF20B KIF23 KIFC2 KLC2 KLF12 KLF7 KLHDC8B KLHL21 KPNA2 KRT8 KRT80 LBH LDLR LENG8 LHFPL2 LIMCH1 LMBRD1 LMNA LMNB1 LONP1 LPCAT1 LRATD2 LTBP3 LUC7L3 LXN LY6E MACF1 MACO1 MAFF MAGOHB MAMDC2 MAML3 MAN2C1 MAP1S MAP2 MAP3K12 MAP3K14 MAPKAPK3 MARCHF2 MARCHF7 MARCKS MARCKSL1 MAT2A MCTP1 MDFIC MDM4 MEGF6 METRN METTL13 MEX3D MICAL2 MICALL2 MIDN MITF MKI67 MLPH MMP14 MN1 MOK MRFAP1L1 MRNIP MRPL10 MRPL32 MRPL34 MRPS6 MRTFB MTHFR MTMR10 MTSS1 MUC1 MUL1 MXD4 MYADM MYBL1 MYEF2 MYO10 MYO1C MYO6 MYSM1 NABP1 NACA2 NAGA NAMPT NAP1L1 NAV2 NBEA NCOA3 NDEL1 NEDD4L NEMF NEU1 NEXN NFAT5 NFATC4 NFKBIL1 NHLRC2 NICN1 NKTR NLGN1 NME1 NOA1 NOL4L NOL7 NPAS2 NQO1 NRBP2 NRIP1 NSRP1 NT5DC2 NTM NUMA1 OBSCN OGA OGT OLFML2A OSBPL3 OXLD1 OXTR PABPC1L PACSIN3 PALMD PAPPA PAPSS2 PBX1 PBXIP1 PCDH9 PCDHGA11 PCDHGB1 PCF11 PCOLCE2 PDE1C PDLIM7 PDP1 PEA15 PEAK1 PEG10 PER1 PFKFB4 PGAP1 PGAP2 PGAP4 PHB1 PHLDA2 PI4K2A PIAS4 PICALM PIN1 PKN1 PLA2G15 PLA2R1 PLAGL1 PLAU PLCB1 PLCE1 PLEC PLEKHA6 PLEKHF2 PLEKHG2 PLPP1 PLPP3 PLPP4 PLXND1 PM20D2 PMEPA1 PNISR PNN PNPLA2 PODNL1 POLG PPP1R13L PPP1R14B PPP1R15B PPP1R16A PRC1 PRDM8 PRKDC PRPF38B PRR12 PRR13 PRR16 PRRC2C PRRT3 PRRX1 PRSS12 PSD3 PSKH1 PSMD2 PSME3 PTCD3 PTEN PTP4A1 PTPN1 PTPN11 PTPN13 PTPRB PTPRK PTPRS PTX3 PXDC1 PXK PYCR1 R3HDM2 RAB26 RAB31 RAB8A RAC3 RAI14 RANBP2 RAPH1 RARS2 RASAL2 RASSF4 RBM25 RBM26 RBM39 RBM43 RBMX RCOR3 RDH10 REEP3 RELN RFLNB RFT1 RFWD3 RFX7 RGL3 RGS4 RGS5 RHOB RNF126 RNF207 RNF25 RNPEPL1 ROBO1 ROCK2 ROGDI RPE RPLP1 RPS15 RRM2 RTL10 RUVBL1 RXRA S100A10 S100A11 S100A16 SAP30 SCAMP2 SCAMP4 SCG2 SCG5 SCN8A SCN9A SCRIB SDC1 SEC13 SEC16A SEC22B SEC22C SEMA3F SEMA6B SERINC5 SERPINE1 SERTAD1 SESTD1 SF3B1 SFPQ SGIP1 SGMS2 SH3BP4 SHARPIN SHISA2 SHKBP1 SHTN1 SIN3A SLC10A3 SLC14A1 SLC1A5 SLC24A1 SLC25A36 SLC25A44 SLC2A4RG SLC35A2 SLC39A3 SLC49A4 SLC4A7 SLC52A2 SLC5A3 SLC6A8 SLC7A1 SLC7A11 SLC7A5 SLC9A8 SLIT3 SLTM SMAD6 SMAGP SMC4 SMC5 SMIM29 SMIM3 SMPD1 SNN SNRK SNTA1 SNX11 SOCS5 SOD3 SORBS2 SPCS3 SPHK1 SPRYD3 SPTLC2 SRD5A1 SREBF2 SRF SRGAP2 SRRM2 SRSF11 SRSF5 SRSF7 SSBP3 STARD9 STAT2 STIM1 STK36 STRN3 STX16 STX1B SUGP2 SYNGAP1 SYT12 TAGLN TBCEL TBKBP1 TCEAL9 TDRP TEAD4 TECPR1 TEF TET2 TGFB1I1 TGFB2 TGM2 THBD THBS1 THOC2 THOP1 TIA1 TKT TLE3 TM2D3 TM4SF1 TM4SF18 TMEM106B TMEM109 TMEM120B TMEM158 TMEM164 TMEM184B TMEM237 TMEM242 TMEM39A TMEM67 TMEM80 TMSB4X TMX2 TNFRSF10B TNFRSF12A TNIK TNS2 TOLLIP TOM1L2 TOP1 TOR3A TP53I13 TP53RK TPM1 TPM4 TPP1 TPRA1 TRA2A TRAPPC1 TRAPPC4 TRIB1 TRIM22 TRIM46 TSEN34 TSPAN10 TSPAN4 TSPO TSPYL2 TTC14 TTC39C TTC5 TTLL3 TTPAL TUBA1A TUBA1B TUBA1C TUBA4A TUBB TUBB4B TUBB6 TUBG1 TUBG2 TXNIP U2SURP UACA UBA5 UBAP1 UBASH3B UBB UBE2G2 UBIAD1 UGCG USP54 UTP14C UTP6 UVSSA VASN VAV2 VCAN VEGFA VGLL3 VKORC1L1 VMP1 VPS13A WDFY2 WDR1 WSB1 WTIP XPO1 XPOT YARS2 YIF1A YIF1B YKT6 YPEL3 YRDC YTHDC2 ZC3H12C ZFC3H1 ZFP36L1 ZFTA ZFYVE16 ZNF146 ZNF282 ZNF326 ZNF358 ZNF385D ZNF503 ZNF581 ZNF608 ZNF692 ZNF75D ZNF827 ZNF83 ZNHIT3 ZRANB2 ZYX

Column: pbio.3000225.s007.xlsx-Fig_1a-b-Unnamed_10
Genes (538): AASS ABHD12 ACER3 ACOT7 ACTB ACTG1 ACTN1 ACTR6 ADAMTS15 ADCK2 ADRM1 AGO4 AGRN AHDC1 AHNAK2 AHR AKAP12 AMOTL2 ANKRD1 ANKRD13D ANKZF1 ANXA1 APBB2 AREL1 ARFGAP1 ARHGAP12 ARHGEF37 ARL6IP1 ARPC5 ARSJ ASAP1 ASB1 ASPM ATN1 ATP10D ATP1A1 ATRX AURKAIP1 BASP1 BCAM BCAR1 BCAT1 BCL2L11 BCLAF1 BDH2 BIRC2 BLCAP BMP4 BNC2 BOC BRWD1 BTAF1 BTBD19 BTBD2 C1QTNF6 CAAP1 CACFD1 CACNA2D1 CAPRIN2 CASKIN2 CAV1 CBX4 CCDC14 CCDC57 CCDC9B CCN1 CCN2 CCNL1 CD2AP CDAN1 CDK2AP2 CDKN2B CDS2 CENPF CEP290 CHD2 CHD4 CHPF CHST12 CHST14 CISD1 CITED2 CLIC4 CLK1 CLMP CNTNAP3 COL12A1 COL1A1 COQ10B CPLANE1 CRAT CSF1 CSRNP2 CST3 CTBS CTSD CYLD CYP1B1 CYP4V2 CYTH1 DAG1 DAPK3 DDAH1 DDIT4 DDIT4L DDX39B DDX46 DDX5 DDX60L DENND2B DENND3 DEPP1 DGCR2 DIAPH3 DKK1 DLC1 DMTF1 DNAJC2 DNASE1L1 DOCK5 DPY19L3 DST DTNA DTWD1 DUSP1 DUSP4 DZIP3 EDA2R EEA1 EEF2 EGR1 EHBP1L1 EIF2S2 EIF4EBP1 ELOB EMP1 EPHB2 ERRFI1 ERV3-1 F3 FAM111A FASTKD4 FAT1 FBN1 FBXL14 FBXL2 FCGRT FGF5 FHL2 FKRP FLI1 FLYWCH2 FMNL2 FN1 FNBP1L FNBP4 FNDC3A FOSL1 FRMD4A FSCN1 FTH1 FXR2 FZD1 FZD8 FZR1 GAA GABBR1 GADD45B GALE GAS6 GBA2 GEM GFPT1 GLMP GMPPB GOLGA3 GOLGA8A GOLGB1 GOPC GPAA1 GPAM GPCPD1 GPR173 GREM1 GRINA GRSF1 H1-10 HACL2 HBEGF HDAC9 HERC4 HMGN1 HMOX1 HNRNPA2B1 HNRNPA3 HNRNPD HNRNPDL HNRNPH3 HNRNPU HSPD1 ID1 ID3 IER5L IFFO1 IFI44L IFITM2 IFT80 IGSF8 IKBKB IL17RC IL17RD IL1B IL4R IMP4 INHBA INPP4B INPP5A IQGAP3 IQSEC1 IRF1 ITGA2 ITPKB ITPR1 JADE2 JUNB KCNN4 KHDC4 KHDRBS3 KIAA2013 KIF20B KIF23 KLC2 KLF12 KLF7 KLHL21 LBH LDLR LENG8 LHFPL2 LIMCH1 LMNB1 LPCAT1 LTBP3 LUC7L3 LXN LY6E MACF1 MAGOHB MAN2C1 MAP1S MAP2 MAP3K12 MAP3K14 MAPKAPK3 MAT2A MDFIC MDM4 METRN METTL13 MEX3D MICAL2 MIDN MKI67 MLPH MOK MRPL10 MRPL32 MRPL34 MRPS6 MRTFB MT-CO1 MT-CO3 MT-CYB MT-ND1 MT-ND3 MT-ND4 MT-ND4L MT-ND5 MTHFR MTMR10 MUL1 MXD4 MYBL1 MYEF2 MYO10 MYSM1 NABP1 NAGA NAMPT NAV2 NBEA NCOA3 NDEL1 NEDD4L NEMF NEU1 NFAT5 NFATC4 NFKBIL1 NICN1 NKTR NOA1 NOL7 NPAS2 NR4A2 NRBP2 NSRP1 NUMA1 OGA OGT OSBPL3 OXLD1 OXTR PABPC1L PALMD PCDH9 PCF11 PDE1C PER1 PFKFB4 PGAP2 PGAP4 PIAS4 PICALM PIN1 PKN1 PLA2G15 PLA2R1 PLAGL1 PLAU PLCE1 PLEKHA6 PLEKHG2 PLPP1 PLXND1 PM20D2 PMEPA1 PNISR PNN PNPLA2 PODNL1 POLG PPP1R13L PRC1 PRDM8 PRKDC PRPF38B PRR12 PRRC2C PRRX1 PSD3 PSME3 PTCD3 PTP4A1 PTPN13 PTPRB PTPRK PTPRS PTX3 PXDC1 PYCR1 RAB8A RAI14 RANBP2 RAPH1 RARS2 RASAL2 RASSF4 RBM25 RBM26 RBM39 RBMX RCOR3 RDH10 RELN RFLNB RFT1 RFX7 RGS4 RGS5 RHOB RNF126 RNF207 ROCK2 ROGDI RPLP1 RPS15 RTL10 SCAMP2 SCG5 SCN8A SCN9A SDC1 SEC16A SEC22C SEMA3F SERPINE1 SERTAD1 SF3B1 SFPQ SGIP1 SH3BP4 SHARPIN SHKBP1 SHTN1 SLC10A3 SLC14A1 SLC1A5 SLC24A1 SLC25A36 SLC25A44 SLC2A4RG SLC35A2 SLC39A3 SLC49A4 SLC4A7 SLC5A3 SLC6A8 SLC7A1 SLC7A11 SLC7A5 SLTM SMAD6 SMC4 SMC5 SMPD1 SNTA1 SNX11 SOCS5 SOD3 SPCS3 SPHK1 SPRYD3 SPTLC2 SRD5A1 SRF SRRM2 SRSF11 SRSF5 SRSF7 STARD9 STAT2 STK36 STX16 STX1B SUGP2 SYNGAP1 TAGLN TBKBP1 TCEAL9 TET2 TGFB1I1 TGFB2 THBD THBS1 THOC2 TIA1 TLE3 TM2D3 TM4SF1 TM4SF18 TMEM106B TMEM109 TMEM120B TMEM158 TMEM184B TMEM67 TMX2 TNFRSF10B TNFRSF12A TNS2 TOLLIP TOP1 TOR3A TP53I13 TP53RK TPM1 TRA2A TRAPPC4 TRIM22 TSEN34 TSPAN10 TSPO TSPYL2 TTC14 TTC5 TTLL3 TTPAL TUBA1A TUBA1B TUBA1C TUBA4A TUBB TUBB4B TUBB6 TUBG1 TUBG2 TXNIP U2SURP UACA UBA5 UBB UBE2G2 UBIAD1 UGCG USP54 UTP6 UVSSA VCAN VEGFA VKORC1L1 VMP1 VPS13A WDFY2 WDR1 WSB1 WTIP XPO1 YARS2 YKT6 YPEL3 YTHDC2 ZC3H12C ZFC3H1 ZFP36L1 ZFTA ZFYVE16 ZNF146 ZNF282 ZNF326 ZNF358 ZNF385D ZNF503 ZNF581 ZNF827 ZNF83 ZRANB2 ZYX

Column: pbio.3000225.s007.xlsx-Fig_1c-d-Low_dose_and_high_dose_24h
Genes (926): AATF ABCA1 ABCA13 ABCA7 ABCC5 ABCD1 ABHD10 ABL1 ABL2 ACAD10 ACLY ACTA2 ACTB ACTG1 ACTN1 ACTN4 ACTR1B ACTR3 ADAM12 ADAM19 ADAM22 ADAMTS12 ADGRE5 ADSS1 AGTRAP AHNAK AHNAK2 AHRR AK5 AKAP13 ALDH18A1 ALYREF AMD1 AMMECR1 ANAPC11 ANGPTL2 ANKRD1 ANKRD10 ANKRD12 ANKRD50 ANKRD52 ANLN ANXA1 ANXA5 AOX1 AP1B1 AP1M1 APBB1 APEX1 APH1B APOBEC3C APOL6 ARGLU1 ARHGAP23 ARHGAP29 ARHGDIA ARHGEF10 ARHGEF17 ARHGEF28 ARHGEF3 ARHGEF37 ARL6IP1 ARLN ARMC8 ARMCX3 ARPC5 ARRDC1 ARRDC3 ARSJ ASAP3 ATG14 ATOH8 ATOSA ATP10D ATP11B ATP13A1 ATP13A2 ATP13A3 ATP5MC1 ATP8B1 AURKAIP1 AXL AZIN2 B2M B3GALT5 B4GALT2 BANF1 BASP1 BAZ1A BBC3 BCAM BCAR1 BCAR3 BCAT1 BCL2L1 BCL2L11 BCL3 BDH2 BDP1 BICD1 BLTP1 BMAL2 BMF BMP4 BNC2 BOK BRD8 BTAF1 BTBD19 BTG1 BTN3A1 C11orf24 C12orf57 C12orf75 C1RL C1orf122 C1orf198 CACNA2D1 CACNG7 CACNG8 CAD CALCOCO1 CALCOCO2 CALD1 CALU CAMK4 CAP1 CAP2 CAPN5 CARD19 CARD6 CARF CAV1 CAV2 CAVIN1 CCDC124 CCDC71L CCDC80 CCDC91 CCN1 CCN2 CCND1 CCNG2 CCSAP CD109 CD58 CD82 CD9 CDC42EP1 CDH6 CDK1 CDK2 CDK2AP2 CDK6 CDKN1A CDKN2B CDR2L CEP170B CEP250 CEP55 CEP57 CEP95 CFL1 CHCHD2 CHD4 CHD9 CHIC2 CHST11 CHST15 CHSY1 CIRBP CIRSR CITED2 CKAP2 CKAP4 CLASP2 CLGN CLIP3 CLK1 CLPP CLSTN2 CLTB CNN3 CNNM2 CNP COL12A1 COL13A1 COL1A1 COL4A1 COL4A2 COL5A2 COL7A1 COLGALT1 COLGALT2 COPG1 COPRS CORO2B CPA4 CPNE7 CPT1C CREG1 CRIM1 CRIP2 CRMP1 CRYL1 CRYZL1 CSRP1 CTPS1 CTSO CTXN1 CUEDC1 CWC22 CWC25 CYB5R3 CYBRD1 CYCS CYFIP2 DBP DCAF1 DDAH1 DDIT4 DDX17 DDX21 DDX46 DDX55 DEK DENND1A DENND6A DHRS3 DKK1 DLC1 DLG4 DMWD DMXL1 DNAJC30 DNM1 DNMBP DOCK10 DPP9 DRAM1 DRG1 DSP DST DUSP1 DUSP5 DUSP6 DYNC1H1 DZIP3 EBNA1BP2 ECT2 EEIG1 EFNB3 EGR1 EHD1 EHD3 EHD4 EIF3A EIF4EBP1 EIF5A EMB EME2 EMP1 ENAH ENO1 EPG5 EPHB2 EPHX1 EPN2 ERCC6 ERMP1 ERRFI1 ETFDH EVA1A EXT1 EZH1 EZR F3 FAH FAM107B FAM114A1 FAM131B FAM171A2 FAS FASN FAT1 FAXDC2 FBN1 FBN2 FBXL16 FBXL3 FBXL7 FBXW5 FGF5 FGFR1OP2 FKBP1C FLNA FLNB FLOT1 FMNL2 FMR1 FNDC3B FOSL1 FOXC2 FOXP1 FRMD4A FRMD5 FRMD6 FSTL1 FSTL3 FTH1 FTL FTO FUBP1 FUCA1 FURIN FZD1 FZD5 GABARAPL1 GALNT1 GALNT10 GALNT2 GART GAS2L1 GCN1 GCNT1 GLIPR1 GLIS1 GLS GM2A GNAI2 GNB4 GNG12 GNG5 GNPNAT1 GOLT1B GPAM GPAT3 GPCPD1 GPR162 GPR176 GPRC5C GREB1L GREM1 GRIN2A GRK5 GRWD1 GSTM2 H6PD HCFC1R1 HDAC7 HDAC9 HDGFL3 HERPUD1 HFE HHIP HINFP HK1 HMCN1 HMGA1 HNRNPAB HOMER3 HPS3 HS2ST1 HS3ST1 HSBP1L1 HSD17B11 HSP90AA1 HSPA1A HSPA5 HTATSF1 HYCC1 IARS1 ICMT IDH2 IER3 IFI16 IFI44L IFIT1 IFRD2 IGF2BP3 IGF2R IL1B IL1RAP IL6ST IMPA2 INHBA INSIG1 INTS1 INTU IRAK1 IRS1 ITGA10 ITGA3 ITGA5 ITGB4 ITGB5 ITM2C ITPKB ITPR2 ITPRID2 ITPRIP IVNS1ABP JAM2 JPT1 JUN JUNB JUND KATNB1 KCNIP3 KCNK6 KCTD6 KDELR2 KDELR3 KDM1B KDM6B KIF20A KIF20B KIFC2 KIFC3 KLF2 KLF6 KLHDC8B KLHL24 KPNA2 KRT8 KRT80 KSR1 LACTB LAMA5 LARS1 LBH LHFPL2 LIMCH1 LMBRD1 LMNA LMNB1 LMO4 LMO7 LONP1 LOXL1 LOXL2 LPCAT1 LPCAT2 LRATD2 LRP1 LRRC59 LSM4 LSM7 LTA4H LTBP2 LUC7L LUC7L3 LYPLA2 MACF1 MACO1 MAD2L2 MAFF MAMDC2 MAML3 MAOB MAP2 MAP3K14 MAP3K9 MAP4 MAP7D3 MARCKS MARCKSL1 MAT2A MBD3 MBNL2 MCM2 MCM3 MCM4 MCM5 MCM6 MCTP1 MEF2A MEGF6 MEST MET METRN METTL22 MGLL MGST2 MIB1 MICAL2 MICALL1 MICALL2 MID1 MITF MKI67 MMAB MMP14 MN1 MRFAP1L1 MRNIP MRPL10 MRPS12 MSN MT2A MTF2 MTHFD1L MTHFD2 MTHFR MTMR11 MTSS1 MUC1 MYADM MYBBP1A MYBL1 MYC MYH9 MYL12A MYL12B MYL6 MYL9 MYO1C MYO6 MZT2B NACA2 NAGK NANS NAP1L1 NAPA NCLN NDRG3 NDST1 NEXN NFAT5 NFE2L2 NFKBIL1 NHLRC2 NIBAN2 NID2 NINJ1 NKTR NLGN1 NME1 NMT2 NOL4L NQO1 NRBP2 NRIP1 NT5DC2 NTM NUBP2 NUP188 NUSAP1 OBSCN OCIAD2 ODC1 OGT OLFML2A OPHN1 OXTR P3H2 P3H4 PACSIN3 PALLD PALMD PAN2 PAPPA PAPSS2 PAX6 PBX1 PBXIP1 PCDH9 PCDHGA11 PCDHGB1 PCM1 PCOLCE2 PCYOX1 PDE1C PDGFRB PDK2 PDLIM4 PDLIM7 PDP1 PEA15 PEAK1 PEG10 PELO PFKP PFN1 PGAP1 PGK1 PGM3 PGPEP1 PHB1 PHLDA2 PHLDB1 PHLDB2 PI4K2A PICALM PID1 PIEZO1 PIK3IP1 PIK3R3 PKD2 PKP2 PLA2G15 PLAT PLAU PLCB1 PLCD4 PLCE1 PLEC PLEKHA3 PLEKHF2 PLEKHH3 PLEKHJ1 PLIN3 PLK2 PLOD2 PLPP3 PLPP4 PLPPR2 PNISR POLD2 POLI POLR2K POMGNT2 PPARD PPDPF PPP1R13L PPP1R14B PPP1R15B PPP1R16A PPP1R3C PREB PRELID3B PRKAG2 PRKDC PRR13 PRR16 PRRT3 PRSS12 PSKH1 PSMD2 PTCD3 PTEN PTGR1 PTP4A1 PTPN1 PTPN11 PTPN13 PTPN21 PTPRU PTS PTX3 PUM3 PVR PXDC1 PXK PYCR1 PYCR3 PYGB R3HDM2 RAB26 RAB31 RAC3 RAI14 RANGAP1 RARA RASSF1 RASSF3 RBM39 RBM42 RBM43 RBM5 REEP3 RELN RETREG3 REXO1 REXO2 RFFL RFWD3 RGL3 RGS4 RHBDD2 RHOA RNF25 RNPEPL1 ROBO1 ROGDI RPE RPL28 RPLP1 RRM2 RSU1 RTL8C RTN4 RUVBL1 RXRA RXYLT1 S100A10 S100A11 S100A16 SAMD1 SAMD4A SAP30 SASH1 SAT1 SAT2 SCAF1 SCAMP4 SCARB1 SCD SCG2 SCG5 SCRIB SDC1 SEC13 SEC14L2 SEC22B SEC23A SEC31B SEMA3D SEMA3F SEMA5A SEMA6B SERINC5 SERPINE1 SESTD1 SFRP1 SGK1 SGMS2 SH3BGRL3 SHISA2 SHTN1 SIGMAR1 SIN3A SIPA1L3 SIX1 SKIC8 SLC14A1 SLC16A6 SLC17A5 SLC25A24 SLC25A39 SLC2A1 SLC2A12 SLC2A3 SLC38A1 SLC38A12 SLC38A2 SLC52A2 SLC5A3 SLC6A6 SLC7A1 SLC7A11 SLC7A5 SLC9A8 SLIT3 SMAGP SMC2 SMC4 SMIM29 SMIM3 SMOX SNAPIN SNN SNRK SNRPB SORBS2 SOX4 SPHK1 SPP1 SPRY2 SREBF2 SRF SRGAP2 SRM SRP54 SRSF11 SRSF6 SSBP2 SSBP3 SSR3 ST3GAL1 ST3GAL4 ST3GAL5 ST3GAL6 STAG1 STARD3 STC2 STIM1 STK11 STRN3 SUGP2 SUOX SYNE2 SYNGAP1 SYNGR1 SYT12 TAGLN TBC1D2 TBCEL TCTA TDRP TEAD2 TEAD4 TECPR1 TEF TENT5A TESK1 TEX2 TFRC TGFB1 TGFB1I1 TGIF2 TGM2 THBD THBS1 THOP1 THRA THY1 TIA1 TKT TLN1 TM7SF2 TMEM14B TMEM158 TMEM164 TMEM184B TMEM205 TMEM214 TMEM237 TMEM242 TMEM39A TMEM47 TMEM80 TMSB10 TMSB4X TMX4 TNFRSF12A TNIK TNS1 TNS3 TOM1L2 TOP2A TP53I3 TPI1 TPM1 TPM3 TPM4 TPP1 TPRA1 TPT1 TPX2 TRAK2 TRAPPC1 TRIB1 TRIM22 TRIM37 TRIM46 TRIOBP TRIR TRPM3 TSEN34 TSLIG3A TSPAN14 TSPAN4 TTC14 TTC19 TTC39C TTLL3 TTLL7 TUBA1A TUBA1B TUBA1C TUBA4A TUBB TUBB4B TUBB6 TUBG1 TUBG2 TUFT1 TXNL1 UACA UAP1 UBAC2 UBAP1 UBASH3B UCK2 UGCG UNC93B1 USP13 USP3 USP30 USP48 UTP14C VASN VAV2 VCL VEGFA VGLL3 VGLL4 VIM VIPAS39 VSIR WBP4 WDR1 WNT5B WWC3 XPOT YIF1A YIF1B YIPF4 YKT6 YRDC YWHAH ZC3H11A ZFC3H1 ZNF385D ZNF436 ZNF462 ZNF503 ZNF514 ZNF608 ZNF692 ZNF740 ZNF75D ZNHIT3 ZRANB2 ZYX

Column: pbio.3000225.s007.xlsx-Fig_1c-d-Unnamed_10
Genes (938): AATF ABCA1 ABCA13 ABCA7 ABCC5 ABCD1 ABHD10 ABL1 ABL2 ACAD10 ACLY ACTA2 ACTB ACTG1 ACTN1 ACTN4 ACTR1B ACTR3 ADAM12 ADAM19 ADAM22 ADAMTS12 ADGRE5 ADSS1 AGTRAP AHNAK AHNAK2 AHRR AK5 AKAP13 ALDH18A1 ALYREF AMD1 AMMECR1 ANAPC11 ANGPTL2 ANKRD1 ANKRD10 ANKRD12 ANKRD50 ANKRD52 ANLN ANXA1 ANXA5 AOX1 AP1B1 AP1M1 APBB1 APEX1 APH1B APOBEC3C APOL6 ARGLU1 ARHGAP23 ARHGAP29 ARHGDIA ARHGEF10 ARHGEF17 ARHGEF28 ARHGEF3 ARHGEF37 ARL6IP1 ARLN ARMC8 ARMCX3 ARPC5 ARRDC1 ARRDC3 ARSJ ASAP3 ATG14 ATOH8 ATOSA ATP10D ATP11B ATP13A1 ATP13A2 ATP13A3 ATP5MC1 ATP8B1 AURKAIP1 AXL AZIN2 B2M B3GALT5 B4GALT2 BANF1 BASP1 BAZ1A BBC3 BCAM BCAR1 BCAR3 BCAT1 BCL2L1 BCL2L11 BCL3 BDH2 BDP1 BICD1 BLTP1 BMAL2 BMF BMP4 BNC2 BOK BRD8 BTAF1 BTBD19 BTG1 BTN3A1 C11orf24 C12orf57 C12orf75 C1RL C1orf122 C1orf198 CACNA2D1 CACNG7 CACNG8 CAD CALCOCO1 CALCOCO2 CALD1 CALU CAMK4 CAP1 CAP2 CAPN5 CARD19 CARD6 CARF CAV1 CAV2 CAVIN1 CCDC124 CCDC71L CCDC80 CCDC91 CCN1 CCN2 CCND1 CCNG2 CCSAP CD109 CD58 CD82 CD9 CDC42EP1 CDH6 CDK1 CDK2 CDK2AP2 CDK6 CDKN1A CDKN2B CDR2L CEP170B CEP250 CEP55 CEP57 CEP95 CFL1 CHCHD2 CHD4 CHD9 CHIC2 CHST11 CHST15 CHSY1 CIRBP CIRSR CITED2 CKAP2 CKAP4 CLASP2 CLGN CLIP3 CLK1 CLPP CLSTN2 CLTB CNN3 CNNM2 CNP COL12A1 COL13A1 COL1A1 COL4A1 COL4A2 COL5A2 COL7A1 COLGALT1 COLGALT2 COPG1 COPRS CORO2B CPA4 CPNE7 CPT1C CREG1 CRIM1 CRIP2 CRMP1 CRYL1 CRYZL1 CSRP1 CTPS1 CTSO CTXN1 CUEDC1 CWC22 CWC25 CYB5R3 CYBRD1 CYCS CYFIP2 DBP DCAF1 DDAH1 DDIT4 DDX17 DDX21 DDX46 DDX55 DEK DENND1A DENND6A DHRS3 DKK1 DLC1 DLG4 DMWD DMXL1 DNAJC30 DNM1 DNMBP DOCK10 DPP9 DRAM1 DRG1 DSP DST DUSP1 DUSP5 DUSP6 DYNC1H1 DZIP3 EBNA1BP2 ECT2 EEIG1 EFNB3 EGR1 EHD1 EHD3 EHD4 EIF3A EIF4EBP1 EIF5A EMB EME2 EMP1 ENAH ENO1 EPG5 EPHB2 EPHX1 EPN2 ERCC6 ERMP1 ERRFI1 ETFDH EVA1A EXT1 EZH1 EZR F3 FAH FAM107B FAM114A1 FAM131B FAM171A2 FAS FASN FAT1 FAXDC2 FBN1 FBN2 FBXL16 FBXL3 FBXL7 FBXW5 FGF5 FGFR1OP2 FLNA FLNB FLOT1 FMNL2 FMR1 FNDC3B FOSL1 FOXC2 FOXP1 FRMD4A FRMD5 FRMD6 FSTL1 FSTL3 FTH1 FTL FTO FUBP1 FUCA1 FURIN FZD1 FZD5 GABARAPL1 GALNT1 GALNT10 GALNT2 GART GAS2L1 GCN1 GCNT1 GLIPR1 GLIS1 GLS GM2A GNAI2 GNB4 GNG12 GNG5 GNPNAT1 GOLT1B GPAM GPAT3 GPCPD1 GPR162 GPR176 GPRC5C GREB1L GREM1 GRIN2A GRK5 GRWD1 GSTM2 H6PD HCFC1R1 HDAC7 HDAC9 HDGFL3 HERPUD1 HFE HHIP HINFP HK1 HMCN1 HMGA1 HNRNPAB HOMER3 HPS3 HS2ST1 HS3ST1 HSBP1L1 HSD17B11 HSP90AA1 HSPA1A HSPA5 HTATSF1 HYCC1 IARS1 ICMT IDH2 IER3 IFI16 IFI44L IFIT1 IFRD2 IGF2BP3 IGF2R IL1B IL1RAP IL6ST IMPA2 INHBA INSIG1 INTS1 INTU IRAK1 IRS1 ITGA10 ITGA3 ITGA5 ITGB4 ITGB5 ITM2C ITPKB ITPR2 ITPRID2 ITPRIP IVNS1ABP JAM2 JPT1 JUN JUNB JUND KATNB1 KCNIP3 KCNK6 KCTD6 KDELR2 KDELR3 KDM1B KDM6B KIF20A KIF20B KIFC2 KIFC3 KLF2 KLF6 KLHDC8B KLHL24 KPNA2 KRT8 KRT80 KSR1 LACTB LAMA5 LARS1 LBH LHFPL2 LIMCH1 LMBRD1 LMNA LMNB1 LMO4 LMO7 LONP1 LOXL1 LOXL2 LPCAT1 LPCAT2 LRATD2 LRP1 LRRC59 LSM4 LSM7 LTA4H LTBP2 LUC7L LUC7L3 LYPLA2 MACF1 MACO1 MAD2L2 MAFF MAMDC2 MAML3 MAOB MAP2 MAP3K14 MAP3K9 MAP4 MAP7D3 MARCKS MARCKSL1 MAT2A MBD3 MBNL2 MCM2 MCM3 MCM4 MCM5 MCM6 MCTP1 MEF2A MEGF6 MEST MET METRN METTL22 MGLL MGST2 MIB1 MICAL2 MICALL1 MICALL2 MID1 MITF MKI67 MMAB MMP14 MN1 MRFAP1L1 MRNIP MRPL10 MRPS12 MSN MT-ATP6 MT-ATP8 MT-CO1 MT-CO2 MT-CO3 MT-CYB MT-ND1 MT-ND2 MT-ND3 MT-ND4 MT-ND4L MT-ND5 MT-ND6 MT2A MTF2 MTHFD1L MTHFD2 MTHFR MTMR11 MTSS1 MUC1 MYADM MYBBP1A MYBL1 MYC MYH9 MYL12A MYL12B MYL6 MYL9 MYO1C MYO6 MZT2B NACA2 NAGK NANS NAP1L1 NAPA NCLN NDRG3 NDST1 NEXN NFAT5 NFE2L2 NFKBIL1 NHLRC2 NIBAN2 NID2 NINJ1 NKTR NLGN1 NME1 NMT2 NOL4L NQO1 NR4A2 NRBP2 NRIP1 NT5DC2 NTM NUBP2 NUP188 NUSAP1 OBSCN OCIAD2 ODC1 OGT OLFML2A OPHN1 OXTR P3H2 P3H4 PACSIN3 PALLD PALMD PAN2 PAPPA PAPSS2 PAX6 PBX1 PBXIP1 PCDH9 PCDHGA11 PCDHGB1 PCM1 PCOLCE2 PCYOX1 PDE1C PDGFRB PDK2 PDLIM4 PDLIM7 PDP1 PEA15 PEAK1 PEG10 PELO PFKP PFN1 PGAP1 PGK1 PGM3 PGPEP1 PHB1 PHLDA2 PHLDB1 PHLDB2 PI4K2A PICALM PID1 PIEZO1 PIK3IP1 PIK3R3 PKD2 PKP2 PLA2G15 PLAT PLAU PLCB1 PLCD4 PLCE1 PLEC PLEKHA3 PLEKHF2 PLEKHH3 PLEKHJ1 PLIN3 PLK2 PLOD2 PLPP3 PLPP4 PLPPR2 PNISR POLD2 POLI POLR2K POMGNT2 PPARD PPDPF PPP1R13L PPP1R14B PPP1R15B PPP1R16A PPP1R3C PREB PRELID3B PRKAG2 PRKDC PRR13 PRR16 PRRT3 PRSS12 PSKH1 PSMD2 PTCD3 PTEN PTGR1 PTP4A1 PTPN1 PTPN11 PTPN13 PTPN21 PTPRU PTS PTX3 PUM3 PVR PXDC1 PXK PYCR1 PYCR3 PYGB R3HDM2 RAB26 RAB31 RAC3 RAI14 RANGAP1 RARA RASSF1 RASSF3 RBM39 RBM42 RBM43 RBM5 REEP3 RELN RETREG3 REXO1 REXO2 RFFL RFWD3 RGL3 RGS4 RHBDD2 RHOA RNF25 ROBO1 ROGDI RPE RPL28 RPLP1 RRM2 RSU1 RTL8C RTN4 RUVBL1 RXRA RXYLT1 S100A10 S100A11 S100A16 SAMD1 SAMD4A SAP30 SASH1 SAT1 SAT2 SCAF1 SCAMP4 SCARB1 SCD SCG2 SCG5 SCRIB SDC1 SEC13 SEC14L2 SEC22B SEC23A SEC31B SEMA3D SEMA3F SEMA5A SEMA6B SERINC5 SERPINE1 SESTD1 SFRP1 SGK1 SGMS2 SH3BGRL3 SHISA2 SHTN1 SIGMAR1 SIN3A SIPA1L3 SIX1 SKIC8 SLC14A1 SLC16A6 SLC17A5 SLC25A24 SLC25A39 SLC2A1 SLC2A12 SLC2A3 SLC38A1 SLC38A12 SLC38A2 SLC52A2 SLC5A3 SLC6A6 SLC7A1 SLC7A11 SLC7A5 SLC9A8 SLIT3 SMAGP SMC2 SMC4 SMIM29 SMIM3 SMOX SNAPIN SNN SNRK SNRPB SORBS2 SOX4 SPHK1 SPP1 SPRY2 SREBF2 SRF SRGAP2 SRM SRP54 SRSF11 SRSF6 SSBP2 SSBP3 SSR3 ST3GAL1 ST3GAL4 ST3GAL5 ST3GAL6 STAG1 STARD3 STC2 STIM1 STK11 STRN3 SUGP2 SUOX SYNE2 SYNGAP1 SYNGR1 SYT12 TAGLN TBC1D2 TBCEL TCTA TDRP TEAD2 TEAD4 TECPR1 TEF TENT5A TESK1 TEX2 TFRC TGFB1 TGFB1I1 TGIF2 TGM2 THBD THBS1 THOP1 THRA THY1 TIA1 TKT TLN1 TM7SF2 TMEM14B TMEM158 TMEM164 TMEM184B TMEM205 TMEM214 TMEM237 TMEM242 TMEM39A TMEM47 TMEM80 TMSB10 TMSB4X TMX4 TNFRSF12A TNIK TNS1 TNS3 TOM1L2 TOP2A TP53I3 TPI1 TPM1 TPM3 TPM4 TPP1 TPRA1 TPT1 TPX2 TRAK2 TRAPPC1 TRIB1 TRIM22 TRIM37 TRIM46 TRIOBP TRIR TRPM3 TSEN34 TSLIG3A TSPAN14 TSPAN4 TTC14 TTC19 TTC39C TTLL3 TTLL7 TUBA1A TUBA1B TUBA1C TUBA4A TUBB TUBB4B TUBB6 TUBG1 TUBG2 TUFT1 TXNL1 UACA UAP1 UBAC2 UBAP1 UBASH3B UCK2 UGCG UNC93B1 USP13 USP3 USP30 USP48 UTP14C VASN VAV2 VCL VEGFA VGLL3 VGLL4 VIM VIPAS39 VSIR WBP4 WDR1 WNT5B WWC3 XPOT YIF1A YIF1B YIPF4 YKT6 YRDC YWHAH ZC3H11A ZFC3H1 ZNF385D ZNF436 ZNF462 ZNF503 ZNF514 ZNF608 ZNF692 ZNF740 ZNF75D ZNHIT3 ZRANB2 ZYX

Column: pbio.3000225.s007.xlsx-Fig_2a-mRNA_counts_per_million_reads_Log2; pbio.3000225.s007.xlsx-Fig_2a-Unnamed_10
Genes (14): TUBA1A TUBA1B TUBA1C TUBA4A TUBB TUBB2A TUBB2B TUBB3 TUBB4B TUBB6 TUBD1 TUBE1 TUBG1 TUBG2
